Source: Rummagene, which extracts columns of genes from supplementary tables. Genes are given as human symbols even where the study used another organism, and not in the table's order.

Genes (5): CRP, CYP27A1, IL10, IL18, IL6
Column: 12986_2017_Article_189.nxml--Unnamed_0
Caption: variables and iAUtC of bone markers were examined, controlling for hour 0 values (Table **5**)  Within-subject correlations of bone biomarkers and inflammatory markersaIL-6IL-18TNF-αCRPIL-10sICAM

Paper: PMC5436451
